Paper: PMC6913942
Gene lists read by software from the paper's tables and supplementary files (Rummagene). Names were converted to human gene symbols, whatever the organism studied; row order is not kept.

Column: ppat.1008066.s016.docx-0-Gene
Caption: S5 Fig, **S4 Table**  Twenty-nine genes that were significantly altered by deworming, were directionally more similar post-deworming to urban participants, and were associated with immune system processes based on gene ontology.(DOCX)  Click here for additional data file
Genes (28): POLR3C MGST1 PLAC8 IGF1R LYZ RRAS ATP8B4 DROSHA PIK3R6 STON2 SFPQ IDO1 CD151 DOK2 LY86 ERAP2 HSD3B7 CTSC CLEC12A ITFG2 CCR2 STOM HLA-DRA SDC2 EXOSC9 MTOR CD36 TNRC6C

Column: ppat.1008066.s016.docx-0-Ensemble_ID
Genes (27): EXOSC9 RRAS CTSC POLR3C PLAC8 IDO1 CLEC12A LY86 STON2 SDC2 LYZ MGST1 HSD3B7 CCR2 SFPQ ITFG2 STOM DOK2 ERAP2 ATP8B4 CD151 DROSHA MTOR HLA-DRA TNRC6C IGF1R CD36
